Paper: PMC6203107
Gene lists read by software from the paper's tables and supplementary files (Rummagene). Names were converted to human gene symbols, whatever the organism studied; row order is not kept.

Column: ott-11-7155.nxml--Gene_symbol
Caption: (>7-fold; Figure 4A and Table 3) or downregulated by STC2 (>5-fold; Figure 4A and **Table 4**)  List of candidate genes downregulated by STC2 from RNA-seqRHOBPRNPSFNZBED2HIST3H2ARNF26THAP11IRS2DOLKHIST2H2BEZNF770ZNF358SFRP5FJX1CDCA4MYADMZNF830ATXN7L3BZNF703NRBF2HRCT1CCDC71APOL6EFHD2
Genes (24): H2BC21, CCDC71, ZNF703, SFN, FJX1, H2AC25, APOL6, ATXN7L3B, THAP11, SFRP5, EFHD2, HRCT1, IRS2, ZNF358, MYADM, RHOB, PRNP, DOLK, NRBF2, ZNF770, RNF26, ZNF830, CDCA4, ZBED2
